Paper: PMC7182967
Source: Rummagene, which extracts columns of genes from supplementary tables. Genes are given as human symbols even where the study used another organism, and not in the table's order.

Column: CMMM2020-2761627.nxml--Number
Caption: Mann–Whitney U-tests on the texture features that are extracted based on the LD-WF method. **Table 3**  Mann–Whitney U-test resultsF1F2F3F4F5F6F7F8F9F10F11F12F13F14
Genes (10): F11, F5, F2, ATP5PF, F9, F3, F7, F8, F10, F12
